Paper: PMC9364539
Source: Rummagene, which extracts columns of genes from supplementary tables. Genes are given as human symbols even where the study used another organism, and not in the table's order.

Column: 12263_2022_714_MOESM2_ESM.xlsx-Supplementary_Table_7-Unnamed_34
Caption: Microarray gene expression analysis of 11,54**2**  Additional file 2: Supplementary Table 1. All genes significantly correlated with post-diet body fat % (2,552). Supplementary Table 2. Significant correlations between phenotypes and the top 30 genes with expression levels most strongly correlated with post-diet BF%. Supplementary Table 3. All genes with significant differential expression by diet (1,344). Supplementary Table 4. Genes differentially expressed by diet in the CC were significantly enriched for 20 KEGG pathways and 187 GO terms. Supplementary Table 5. All genes with significant differential expression by strain (9,436). Supplementary Table 6. Genes differentially expressed by strain in the CC were significantly enriched for 13 KEGG pathways and 163 GO terms. Supplementary Table 7. 65 DE genes by diet associated with obesity traits in humans are also significantly correlated with body fat %. Supplementary Table 8. 431 DE genes by strain associated with obesity traits in humans are also significantly correlated with body fat %. Supplementary Table 9. Module gene assignments. Supplementary Table 10. Spearman’s correlations between module eigengenes (MEs) and phenotypic traits. Supplementary Table 11. All significant enrichments for magenta, red, and yellow modules. Supplementary Table 12. Population of mice used in microarray analysis
Genes (25): ABI2, BRAP, CDYL, CPS1, DOT1L, FAM13A, GGNBP2, INTS7, IQCH, JAZF1, MAP2K5, MINDY3, MYO9B, NIPBL, NR3C2, PBRM1, PIK3R1, RBL2, RBMS1, SERPINA12, SETD3, SLC7A2, SULT1A1, TOX, TRAF3

Column: 12263_2022_714_MOESM2_ESM.xlsx-Supplementary_Table_7-Unnamed_35; 12263_2022_714_MOESM2_ESM.xlsx-Supplementary_Table_7-Unnamed_38
Genes (40): ACBD5, ADAM10, ANK3, AP3B1, BCKDHB, CDYL, COL15A1, CPS1, DOT1L, E2F3, EXT1, FAM13A, FBXO21, INTS7, JAZF1, LRP5, MAP2K5, MGRN1, MYO9B, NIPBL, NR3C2, PNKD, PPM1K, RBL2, RBMS1, SEMA5B, SERPINA12, SETD3, SGMS1, SLC43A1, STAT5A, SULT1A1, THOC5, TLE3, TMEM219, TOX, TRAF3, TRUB2, TTBK2, USP3

Column: 12263_2022_714_MOESM2_ESM.xlsx-Supplementary_Table_7-Unnamed_36
Genes (15): ABTB1, CDC123, CPS1, GPCPD1, MED30, MINDY3, NFIL3, NOLC1, NR1D2, PIK3R1, RBMS1, REV1, TLE3, TRAF3, ZC3H11B

Column: 12263_2022_714_MOESM2_ESM.xlsx-Supplementary_Table_7-Unnamed_37
Genes (13): ABI2, AFF3, AMN, BRAP, ELOVL3, EXT1, MGLL, NRN1, RBL2, SHLD1, SLC30A10, SLC7A2, TOM1L1

Column: 12263_2022_714_MOESM2_ESM.xlsx-Supplementary_Table_8-Unnamed_32
Genes (182): ABCG2, ABI2, ABTB2, ADAM23, ADCY9, ADGRF5, ALCAM, ANGPT1, ARHGAP26, ARHGAP42, ASRGL1, ATG4B, ATP2A2, ATXN2, BCL2, BMAL1, BMP6, BRAP, CABCOCO1, CABLES1, CACNA1D, CAMK1D, CASP1, CCDC171, CCND2, CD47, CEP120, CEP295, CHN2, CLK4, COL6A1, CPEB4, CPS1, CRADD, CRY2, CXCL13, CYP2E1, DDC, DLC1, DNMT3A, DOCK4, DOT1L, EDEM3, EFNA5, EGF, EML1, EPHA7, EVC2, FAM13A, FAM222A, FBLN5, FBXL17, FOXA2, FOXP1, FOXP2, GALNT10, GBE1, GCK, GGNBP2, GLCCI1, GMDS, GPC6, HDLBP, HECW2, HERC3, HHIP, HIVEP2, HS1BP3, IDE, IFNGR1, INTS7, IPO9, IQCH, ITGB3, ITPKB, JAZF1, LCOR, LDB2, LGR4, LIPC, LRRFIP1, LTBP1, MACROD1, MAD1L1, MAP2K5, MAP4, MCM6, MFAP3, MGA, MGMT, MICAL3, MINDY3, MLLT10, MON1A, MRPS22, MSRA, MTCH2, MYL2, MYO9B, NOS1AP, NPC1, NR2C1, NR3C2, NRG1, NRXN1, OS9, PACSIN3, PARD3B, PARL, PAX6, PBRM1, PDLIM5, PDXDC1, PEPD, PFKFB3, PIBF1, PIK3C2G, PIK3R1, PITPNM2, PNPLA7, PPARD, PPIL1, PRICKLE1, PRKAG1, PRKCQ, PRKG1, PRMT7, PTCH1, PTPN2, PUM3, RAB21, RBL2, RBMS1, RHBG, RMC1, RNF5, SCARB2, SCUBE1, SEC16B, SECISBP2L, SERPINA12, SETD3, SH2B3, SLC22A2, SLC22A3, SLC22A4, SLC2A9, SLC35D4, SLC39A11, SLC39A13, SLC7A2, SNRNP48, SSX2IP, STAB1, SULT1A1, SYNE3, TAF1A, TAF4B, TCF4, TFPI, TFPT, TJP2, TLE1, TNFRSF1B, TOX, TRAF3, TRAFD1, TRIM24, TRIO, TRIP11, TSC22D2, TSEN15, UBE3C, UBTF, WLS, WWOX, ZBTB10, ZC3H12C, ZC3H4, ZDHHC14, ZGPAT, ZNRF3

Column: 12263_2022_714_MOESM2_ESM.xlsx-Supplementary_Table_8-Unnamed_34
Genes (101): ABRAXAS2, ABTB1, ADGRL2, ANXA5, APOB, ASRGL1, BPNT2, C1QTNF4, CD47, CDC123, CDYL2, CEP120, CLK4, COL6A1, COLGALT2, CPEB4, CPS1, CTDSP2, CYB5R3, DENND1A, DIXDC1, DNAH5, DNAJC5, DNMT3A, EEF1B2, EGF, ELFN1, EPS8L2, EVC2, FBLN5, FGFR1, FHIT, FKBP1A, FOXN2, FOXP2, GIMAP4, GPCPD1, HERPUD1, HEY2, HHIPL2, HLX, HSPA4, IFNGR1, IGFBP3, IMMP2L, LHX2, LOC400499, MAPKAPK3, MED30, MEP1A, MFGE8, MINDY3, MLLT10, MON1A, MTCH2, MYL4, NCOA7, NDUFA12, NFIL3, NICN1, NOLC1, NR1D2, OLFM2, PEPD, PEX5, PHLPP1, PIK3R1, PSMD12, PTCH1, RBMS1, RCN1, REV1, RHBG, SLC10A2, SLC15A5, SLC17A2, SLC22A2, SLC37A4, SMARCA2, SNX19, SOCS2, SPMAP2L, SSX2IP, ST7, TACC3, TCAIM, TEF, TFAP4, TFPI, TLE3, TMEM160, TNFRSF11B, TRAF3, TRAFD1, TSC22D2, TTLL12, UBE3B, UBP1, USP10, ZC3H11B, ZNRF3

Column: 12263_2022_714_MOESM2_ESM.xlsx-Supplementary_Table_8-Unnamed_35
Genes (105): A4GALT, ABI2, ADGRF5, AFF3, AGBL2, AK4, ALCAM, AMN, ANTXR2, BCL2, BCL3, BMAL1, BMP6, BRAP, C22orf31, C5orf47, CABCOCO1, CDH13, CEP120, CETP, CMSS1, COL5A3, CPEB4, CUX2, CXCL12, DDB2, DLAT, DNAJC1, DOCK4, EDEM3, EFR3A, ELOVL3, ELOVL6, EPHA7, ERG, EVC, EXOC6, EXT1, FAM222A, FGFR3, FOXA2, FOXP1, GLIS2, GTF3A, HECTD4, HINT3, HOPX, HS1BP3, HUWE1, HYOU1, ITGB3, LHX2, LITAF, MAD1L1, MARK3, MDFIC, MGLL, MGST1, MMAB, MTCH2, NCOA7, NEK6, NR2C1, NRN1, NSFL1C, NTRK2, OLA1, OLIG3, PAM, PARD3B, PITPNC1, PPIL1, PTPRG, PTPRJ, RBL2, RBM6, SCGB1A1, SCUBE1, SEC16B, SERP1, SHLD1, SLC10A2, SLC22A3, SLC30A10, SLC38A9, SLC7A2, SLCO3A1, SMIM43, SYNE3, TAF1A, TALDO1, TKT, TLE1, TOM1L1, TRIM38, TRIO, TRIP11, TSC22D2, TSEN15, UCKL1, VCL, VIPR1, WNT2, ZC3H4, ZNRF3

Column: 12263_2022_714_MOESM2_ESM.xlsx-Supplementary_Table_8-Unnamed_36
Genes (274): ABCG2, ABTB2, ACBD5, ACLY, ADAM10, ADAM23, ADCY9, ADGRL2, ALCAM, AMPD3, ANGPT1, ANK3, ANTXR1, ANXA5, AP3B1, APOLD1, ARHGAP21, ARHGAP26, ARHGAP42, ARHGEF15, ARHGEF7, ASRGL1, ATG4B, ATP2A2, ATXN2, BCKDHB, BCL2, BIRC6, BMAL1, BMP6, BTD, CACNA1D, CAMK1D, CAMKK2, CASP1, CAVIN1, CCDC171, CCDC50, CD34, CDC42EP3, CDH13, CEP120, CEP295, COL15A1, COL6A1, CPD, CPEB4, CPED1, CPS1, CRADD, CRY2, CSE1L, CWC27, CXCL13, CYP2E1, DAG1, DCAF12, DCAF4, DDC, DIXDC1, DLC1, DLG1, DNASE1L3, DNMT3A, DOCK4, DOT1L, E2F3, EDEM3, EFCC1, EFEMP2, EFNA5, EML1, EPHA7, EXT1, FAM13A, FANCL, FASN, FBLN5, FBXL17, FBXO21, FEZ2, FGFR1, FGFR3, FOXA3, FOXP2, FUT8, GAB1, GABRB3, GBE1, GCK, GCNT4, GIN1, GLCCI1, GLS, GLTP, GMDS, GPC6, GRAMD4, HBEGF, HDGFL2, HDLBP, HECW2, HEG1, HIVEP2, HSPA4, HTRA4, HTT, IDE, IGF1R, IGFBP3, INTS7, IPO8, IPO9, ITGA7, ITGA9, JAZF1, LAMA4, LCOR, LDB2, LGR4, LHX2, LITAF, LMAN2, LPP, LRP5, LRRFIP1, LTBP1, MAML3, MAP2K5, MAP4, MAPKAPK3, MAU2, MCM6, MEF2A, MFAP3, MGA, MGMT, MGRN1, MICAL3, MITF, MLLT10, MMAB, MON1A, MPDZ, MRPS22, MSI2, MTA3, MTCH2, MTHFR, MYO18A, MYO1E, MYO9B, NCOA7, NEB, NEK6, NOS1AP, NPAS2, NPC1, NR3C2, NRG1, NRXN1, NTRK2, NUDT21, NUP210, OLA1, PAM, PARD3B, PBRM1, PBX1, PDE3A, PDLIM5, PDXDC1, PEPD, PFKFB3, PIBF1, PIEZO1, PIGK, PIK3C2G, PITPNM2, PLA2G6, PNKD, PNPLA7, POC1B, POLK, PPARD, PPM1K, PPP2R1B, PRICKLE1, PRKCQ, PRKG1, PRMT7, PSMA1, PTCH1, PTK2B, PTPN2, PTPRG, PTPRJ, PUM3, QTRT1, RAB21, RAD51B, RALGPS1, RBL2, RBMS1, RHBG, RHOD, RLF, RMDN1, RNF123, SCAP, SCARB2, SEC16B, SECISBP2L, SEMA3D, SEMA5B, SERPINA12, SETD3, SGK1, SGMS1, SH3YL1, SLC22A3, SLC26A6, SLC2A9, SLC35D4, SLC38A9, SLC39A11, SLC39A13, SLC43A1, SLCO3A1, SLF2, SNTG2, SNX19, SOS2, SPARC, ST6GALNAC3, STAB1, STAT5A, SUGCT, SULT1A1, TAF4B, TBC1D13, TBL1XR1, TCF4, TET2, TGFBRAP1, THADA, THOC5, TKT, TLCD2, TLE1, TLE3, TMEM219, TNFRSF1B, TNRC6A, TOX, TRAF3, TRIM24, TRUB2, TSEN15, TSPAN4, TTBK2, TTC27, TUSC3, UBE3C, USP10, USP3, VAC14, WDR35, WDR81, WWOX, ZBTB10, ZDHHC14, ZMYM2, ZNRF3
